Paper: PMC9264677
Gene lists read by software from the paper's tables and supplementary files (Rummagene). Names were converted to human gene symbols, whatever the organism studied; row order is not kept.

Column: 12903_2022_Article_2295.nxml--Gene
Caption: genes in osteoblasts infected with E. faecalis OG1RF at an MOI of 1,000 for 1**2**  Apoptosis-related genes in E. faecalis-infected osteoblasts compared to the control sampleTNFTNFRSF9LTACD70BCL2A1CASP10TNFRSF10TNFRSF8BCL2L11CASP3HRKCASP9CASP8TNFRSF1BBIKAPAF1BCL2NAIPBIRC6XIAP
Genes (19): APAF1 BCL2 BCL2A1 BCL2L11 BIK BIRC6 CASP10 CASP3 CASP8 CASP9 CD70 HRK LTA NAIP TNF TNFRSF1B TNFRSF8 TNFRSF9 XIAP
